Source: Rummagene, which extracts columns of genes from supplementary tables. Genes are given as human symbols even where the study used another organism, and not in the table's order.

Genes (49): DDAH2, LATS2, EYA4, KPNB1, PDPK1, AFF1, PTGR2, PXYLP1, PLK3, PANK4, MAPK11, PWP1, STK16, HOXB13, SIX1, CTNNA2, UBD, DDTL, CCDC174, RASGEF1A, LASP1, PSRC1, ARID2, PPFIA3, SYT9, CYFIP1, OPA3, CNRIP1, RAB27B, ZNF775, IP6K1, TWIST1, CEP20, MFN2, IGFBPL1, MORF4L1, DKK3, SLPI, ZNF121, DECR2, GOLM2, IFT46, ING4, TAF13, RICTOR, FTO, RPL28, IER3, ALDH18A1
Column: fimmu-16-1488161.nxml-Table_2-UCSC_ref_gene_name

Genes (9): LAMP1, SLC39A13, MAN1B1, SDK1, ANKLE2, TNFSF14, ANKFY1, INPP5A, TCF25
Column: fimmu-16-1488161.nxml-Table_3-Gene_name

Paper: PMC12318994
